Paper: PMC11840111
Source: Rummagene, which extracts columns of genes from supplementary tables. Genes are given as human symbols even where the study used another organism, and not in the table's order.

Column: 41419_2025_7450_MOESM2_ESM.docx-0-Gene
Genes (17): PPP2R5E PTPA PPP2R5A PPP2R3C PPP2R5B PPP2R5C PPP2R3B PPP2R2B PPP2R1B PPP2R3A PPP2R2A PPP2R5D PPP2R2C PPP2CB PPP2CA PPP2R1A PPP2R2D
